Paper: PMC10562547
Source: Rummagene, which extracts columns of genes from supplementary tables. Genes are given as human symbols even where the study used another organism, and not in the table's order.

Column: Table1.DOCX-0-Chromosomes_and_gene_names
Caption: Click here for additional data file
Genes (14): HMCN1 MLH1 PDGFRB ATRX DDR2 NF1 FLT4 ACVR1 ESR1 PTCH1 KIT VEGFB CDK4 STAG2

Column: Table1.DOCX-0-Chromosomes_and_gene_names_1
Caption: Click here for additional data file
Genes (14): SDHA FUBP1 FLT1 NF2 DDX3X HNF1A AKT1 FAT1 PTEN CDK6 B2M MPL KLF4 PIK3CA

Column: Table1.DOCX-0-Chromosomes_and_gene_names_2
Caption: Click here for additional data file
Genes (12): AKT2 SETD2 HRAS KRAS NOTCH1 FBXW7 PIK3CB KDR PTPN11 CDKN2A GNA11 MSH2

Column: Table1.DOCX-0-Chromosomes_and_gene_names_3
Caption: Click here for additional data file
Genes (14): NR3C1 BCOR FGF4 SMAD4 MSH6 RAF1 PIK3R1 MAP2K1 VHL CDKN2B DNMT3A TP53 GNAQ IDH1

Column: Table1.DOCX-0-Chromosomes_and_gene_names_4
Caption: Click here for additional data file
Genes (13): RB1 IDH2 EGFR CDKN2C GNAS NRAS APC MTOR SMARCA4 MAPK1 PLCG1 FGFR1 TRAF7

Column: Table1.DOCX-0-Chromosomes_and_gene_names_5
Caption: Click here for additional data file
Genes (10): IRS2 AR SMARCB1 BRCA1 FGFR2 PMS2 MDM2 H3-3A TSC1 CHEK2

Column: Table1.DOCX-0-Chromosomes_and_gene_names_6
Caption: Click here for additional data file
Genes (11): JAK1 SMARCE1 HDAC4 POLE MDM4 ARAF CIC MYC ERBB2 TSC2 BRCA2

Column: Table1.DOCX-0-Chromosomes_and_gene_names_7
Caption: Click here for additional data file
Genes (13): POLR2A CTNNB1 ARID2 JAK2 H3C2 SMO MYCN CBL USP8 MEN1 FGFR4 RGPD3 ERBB3

Column: Table1.DOCX-0-Chromosomes_and_gene_names_8
Caption: Click here for additional data file
Genes (12): PPM1D ERBB4 H3C3 CCND2 VEGFA PDGFRA DAXX KDM5A RICTOR ATM SRC FLT3
